Source: Rummagene, which extracts columns of genes from supplementary tables. Genes are given as human symbols even where the study used another organism, and not in the table's order.

Genes (2207): AADACL4 AAR2 ABCA12 ABCA13 ABCA6 ABCB1 ABCC2 ABCC4 ABCG1 ABHD12 ABHD2 ABI3BP ABLIM1 ABO ABRA ABRACL ABTB3 ACAA2 ACACB ACAD10 ACAP2 ACBD5 ACBD6 ACOT11 ACOT7 ACOXL ACP3 ACP6 ACSM1 ACSM3 ACSM6 ACTB ACTN1 ACTR3B ACTRT2 ADAD1 ADAM15 ADAM17 ADAM22 ADAM23 ADAM32 ADAMTS12 ADAMTS17 ADAMTS20 ADAMTS9 ADAMTSL1 ADAMTSL3 ADARB1 ADARB2 ADCY3 ADCYAP1 ADCYAP1R1 ADGRB3 ADGRD1 ADGRG5 ADGRG6 ADGRL1 ADGRL2 ADIG ADIPOR2 ADORA2A ADPRH ADRA2C ADRB1 ADTRP AEBP2 AFAP1L2 AFF3 AFG1L AGAP1 AGBL1 AGBL4 AGFG2 AGL AGPAT1 AGTPBP1 AHRR AIG1 AIRIM AK3 AK5 AKAP1 AKAP8L AKIRIN2 AKT1S1 ALAD ALDOC ALG10 ALG8 ALK ALKBH5 ALMS1 ALOXE3 ALPK1 ALX4 AMBRA1 AMD1 AMPD3 AMPH AMT ANAPC4 ANGPT1 ANK2 ANK3 ANKDD1A ANKFN1 ANKMY2 ANKRD12 ANKRD18B ANKRD24 ANKRD27 ANKRD29 ANKRD30A ANKRD31 ANKRD34B ANKRD50 ANKRD60 ANKS1A ANKS1B ANO2 ANO4 ANO6 ANXA2 AOAH AP2S1 AP3B1 AP3D1 APAF1 APBA1 APBA2 APBB1IP APBB3 APIP APOBEC1 APOLD1 APRT AQP1 ARAF ARAP1 ARAP3 ARB2A AREG ARG1 ARHGAP10 ARHGAP12 ARHGAP22 ARHGAP24 ARHGAP31 ARHGAP8 ARHGEF10L ARHGEF28 ARHGEF3 ARHGEF7 ARID1A ARID1B ARID2 ARID5A ARL14 ARL15 ARL16 ARL3 ARL4C ARL5A ARL6IP6 ARMC3 ARMC7 ARPIN ARRB1 ARRDC2 ART3 ASAP1 ASB10 ASB13 ASB8 ASCL3 ASIC2 ASIP ASTN2 ASXL1 ATAD2B ATAD3C ATF1 ATF6B ATF7IP2 ATG14 ATG2A ATL1 ATM ATOX1 ATP11A ATP13A3 ATP13A4 ATP2B1 ATP5PO ATP6AP2 ATP6V1G1 ATP8A1 ATP8A2 ATP9B ATPAF1 ATPSCKMT ATXN7L1 ATXN7L3 ATXN7L3B AUTS2 AVPR1A AZIN2 B3GALT1 B3GNT7 B4GALNT3 B4GALT4 B4GALT5 BABAM2 BACE1 BAG1 BAG3 BANK1 BAZ2B BBS9 BCAM BCAR1 BCAS1 BCAT1 BCAT2 BCL2 BCL2L2-PABPN1 BEAN1 BEST3 BEX4 BHLHE23 BICD1 BICDL1 BKGD BLNK BMAL1 BMI1 BMPR1A BMPR1B BMPR2 BNC1 BOD1 BORA BORCS7 BPHL BRAP BRD1 BRD10 BRD2 BRIX1 BROX BRSK1 BSCL2 BTF3L4 BTN2A2 BTNL8 BUB3 C10orf67 C10orf71 C10orf90 C12orf43 C14orf132 C16orf78 C1GALT1C1 C1QTNF2 C1orf185 C1orf94 C2orf92 C3 C3orf18 C3orf52 C6orf15 C8A CA1 CAB39L CACNA1B CACNA1C CACNA1E CACNA2D1 CACNG1 CACNG5 CACUL1 CALN1 CAMK2D CAMKK2 CAMTA1 CAP1 CAP2 CAPN1 CAPN11 CAPN12 CAPN2 CAPN3 CARS1 CASD1 CASP7 CAT CATSPERB CAVIN4 CBFB CBL CBLN4 CBR4 CBX4 CC2D1A CC2D2A CC2D2B CCDC125 CCDC141 CCDC148 CCDC15 CCDC171 CCDC177 CCDC178 CCDC198 CCDC33 CCDC38 CCDC6 CCDC7 CCDC71L CCDC90B CCDC91 CCL26 CCN5 CCNA1 CCND1 CCNY CCR3 CCR6 CCR7 CCT8L2 CD163L1 CD177 CD180 CD200R1L CD244 CD247 CD27 CD320 CD34 CD38 CD69 CDC14C CDC16 CDC25A CDC40 CDC42 CDC42EP3 CDH18 CDH19 CDH2 CDH22 CDH23 CDH26 CDH5 CDH7 CDH8 CDHR2 CDK14 CDK18 CDKL4 CDYL2 CEACAM1 CEBPA CEBPZ CECR2 CELF3 CEMIP2 CENPS-CORT CEP104 CEP192 CEP350 CEP55 CEPT1 CERS4 CES5A CFAP107 CFAP126 CFAP263 CFAP276 CFAP298-TCP10L CFAP410 CFAP61 CFAP90 CFAP91 CFAP92 CFAP95 CFAP99 CHAF1A CHCHD3 CHD6 CHD7 CHD9NB CHEK1 CHGB CHN1 CHRM3 CHST12 CHST8 CIMAP2 CIROZ CIT CITED2 CITED4 CKAP5 CKLF-CMTM1 CKS1B CLC CLCA4 CLCNKA CLEC10A CLEC5A CLIC5 CLINT1 CLIP4 CLPB CLRN1 CLRN2 CLSTN2 CLU CLVS2 CLXN CMPK1 CMTM4 CMYA5 CNBD1 CNBD2 CNKSR1 CNMD CNPY2 CNR1 CNTLN CNTN3 CNTN4 CNTN5 CNTNAP2 CNTNAP4 CNTNAP5 COBL COL13A1 COL19A1 COL22A1 COL25A1 COL26A1 COL28A1 COL4A1 COL6A1 COL8A2 COLEC11 COLEC12 COLQ COQ7 CORO1C CORO2B COX16 CPAP CPEB3 CPED1 CPLX2 CPLX4 CPNE4 CPQ CR1 CRACD CRACDL CREB1 CREB5 CREBBP CRNN CRTAC1 CRTC1 CRYL1 CS CSGALNACT2 CSMD1 CSMD3 CSNK1G1 CSNK2A2 CSNK2A2IP CSRNP3 CST2 CST3 CSTF2T CSTPP1 CTDSPL CTNNA1 CTNNA2 CTNND1 CTSO CTXN3 CUEDC1 CUL2 CUL3 CUX1 CUX2 CWF19L2 CYB5A CYB5R4 CYP26B1 CYP2C9 CYP3A5 CYP46A1 CYRIB CYSLTR2 CYTH1 DAAM1 DACH2 DAW1 DBNDD1 DCAF16 DCAF4L2 DCAF5 DCC DCDC1 DCDC2 DCHS2 DCLK1 DCLK2 DCP1B DCP2 DCPS DDIT4 DDO DDX18 DDX54 DEAF1 DEFB131A DENND10 DENND1A DENND1B DENND2C DENND6A DEPDC7 DERL1 DERL3 DERPC DESI2 DFFA DHPS DHRS12 DHX36 DHX38 DIAPH3 DIPK1A DIPK1B DISC1 DISP1 DIXDC1 DKK3 DLG2 DLGAP2 DMRT3 DNAAF8 DNAH5 DNAH6 DNAH7 DNAH9 DNAJA1 DNAJB12 DNAJB4 DNAJC21 DNAJC27 DNER DNMBP DOCK1 DOCK10 DOCK2 DOCK4 DOHH DOK5 DOK6 DOP1B DPF3 DPM1 DPP3 DPY19L3 DPYSL2 DPYSL3 DRC3 DSCAM DST DTD1 DTD2 DTNB DUSP5 DYNC2I1 DYSF E2F1 E2F5 E4F1 EBF1 EBF2 EBF3 ECE1 EDEM2 EDF1 EED EEF2K EEIG2 EFHB EFNA3 EFNA5 EFR3A EGF EGFLAM EGFR EGLN1 EGR3 EIF1 EIF3D EIF4E3 EIF4G2 EIPR1 ELK1 ELMO1 ELOVL6 EMB EML4 EMP2 EN1 ENPEP ENPP6 ENPP7 ENTREP1 ENTREP3 EP400 EPAS1 EPB41L3 EPCIP EPGN EPHA3 EPHA6 EPHB2 EPN1 EPOP EPS8L1 ERAP1 ERBIN ERG28 ERI1 ERICH1 ERRFI1 ERVFRD-1 ESD ESR1 ESYT1 ESYT2 ESYT3 ETF1 ETV5 ETV6 EVI5 EVL EVPLL EVX2 EXOC4 EXOSC10 EXOSC6 EXOSC9 EXPH5 EXTL1 EYA1 F13A1 F3 FAAH2 FADS2 FAHD2B FAM107B FAM124B FAM135A FAM135B FAM13A FAM149A FAM168A FAM171A1 FAM216B FAM227B FAM228B FAM240A FANCA FANCD2 FANCD2OS FARS2 FASN FBXL14 FBXL4 FBXO11 FBXO15 FBXO24 FBXO38 FBXO46 FBXW10B FBXW8 FCHO2 FCHSD2 FGF12 FGF13 FGF14 FGGY FIGLA FIGN FIZ1 FKBP5 FLRT3 FMN1 FMN2 FNDC3A FNDC3B FNDC5 FNIP2 FOS FOXI3 FOXK2 FOXN3 FOXO3 FOXP1 FOXP2 FOXR1 FRMD4A FRMD6 FRMPD2 FRYL FSD1L FSIP1 FSTL3 FSTL5 FUT8 FXR1 FXYD4 GAB2 GABARAP GABARAPL2 GABBR2 GABRA2 GABRG3 GADD45G GAK GALNT10 GALNT12 GALNT13 GALNT17 GALNT2 GALNT9 GALNTL6 GAP43 GARIN3 GAS7 GATAD2A GATAD2B GBE1 GBGT1 GBX2 GC GCM1 GCNT4 GCSAML GDA GFOD2 GFRA1 GFRA2 GGA1 GHRHR GIMAP4 GIMAP7 GINM1 GINS4 GJC1 GJD2 GLDC GLG1 GLI3 GLT6D1 GMDS GMFG GNA13 GNA14 GNAT3 GNG7 GNL2 GNPDA1 GNPDA2 GOLGA2 GOLIM4 GPATCH2L GPATCH8 GPBP1 GPC5 GPCPD1 GPHN GPLD1 GPM6A GPN2 GPR108 GPR141 GPR157 GPR179 GPR18 GPR19 GPR26 GPR39 GPR61 GPR85 GPRC5C GPRIN2 GPRIN3 GPS2 GPSM2 GRAMD1A GRAMD1C GRB10 GRID2 GRIK2 GRIK3 GRIN2A GRIN2B GRIP1 GRK5 GRM7 GRM8 GRPEL1 GSC GSDMC GSE1 GSG1L GSN GSTA1 GSTA5 GSTK1 GTPBP1 GTPBP4 GUCY1A1 GUCY1A2 GULP1 GYPA GZF1 H1-0 H2AC14 H2AC4 H2AZ2 H2BC6 H3-4 HAGH HAPSTR1 HAS3 HAUS6 HAUS8 HCN1 HCRTR2 HDAC1 HDAC9 HDHD3 HERC3 HEXIM1 HFM1 HIBCH HIF1A HIF3A HIP1R HIVEP1 HIVEP3 HLA-DQA2 HLA-DQB2 HLA-DRB1 HLX HMBOX1 HMGB1 HMGB2 HMGCLL1 HMGXB3 HMMR HMOX2 HNRNPC HNRNPDL HNRNPL HOMER2 HOXC5 HRNR HS3ST1 HS3ST3B1 HS3ST4 HSD11B1 HSD17B12 HSD3B1 HTATIP2 HTN1 HTR1B HTR1E HTR2A HTR5A HTT HYDIN HYKK ICMT IDE IDH3B IDO2 IFI27 IFNA2 IFNGR1 IFNL1 IFT122 IFT27 IFT54 IFT70B IGDCC4 IGF1 IGFL2 IGSF8 IL12RB1 IL17D IL18R1 IL1R2 IL2 IL36R IMMP1L IMPA2 IMPDH1 INIP INKA1 INPP4A INPP4B INPP5A INTS7 IP6K2 IPCEF1 IPMK IQGAP1 IQSEC3 IRAG1 IRGQ IRS1 ISOC1 ITFG1 ITGA1 ITGA11 ITGAE ITPK1 ITPR1 JAG1 JAK1 JAK2 JAZF1 JMJD1C JOSD1 JPH2 KALRN KANK1 KASH5 KAT2B KAT6A KATNIP KBTBD3 KBTBD8 KCNAB2 KCNB2 KCNC2 KCND3 KCNH5 KCNIP1 KCNJ12 KCNJ18 KCNJ2 KCNJ6 KCNK1 KCNK10 KCNK13 KCNMA1 KCNMB2 KCNN3 KCNQ1 KCNQ3 KCNS3 KCTD15 KCTD16 KCTD8 KDM4A KHDRBS2 KHDRBS3 KIAA0319 KIAA0930 KIAA1217 KIAA1671 KICS2 KIF13A KIF16B KIF1B KIF20A KIF2C KIF5B KIF5C KIF6 KIRREL1 KIRREL3 KIZ KL KLB KLF2 KLF4 KLHDC2 KLHDC7A KLHDC8B KLHL24 KLHL29 KLHL3 KLHL31 KLRG1 KMT2C KNTC1 KRT18 KRT33B KRT38 KRT85 KRT86 KYNU LACTB LAMA2 LAMB1 LARGE1 LATS2 LBX1 LCK LCP2 LDB1 LDB2 LDLR LDLRAD4 LEKR1 LEPR LEPROT LGI1 LGR4 LHFPL3 LHFPL6 LHX2 LHX8 LIAS LIMK2 LIMS1 LIMS2 LINGO1 LINGO2 LIX1 LLPH LMBR1 LMBRD1 LMBRD2 LMNTD1 LMO2 LMTK1 LMX1B LNPEP LPP LRATD1 LRCH3 LRFN2 LRP2 LRP4 LRP5 LRRC37A LRRC47 LRRC49 LRRC4C LRRC53 LRRC59 LRRC8B LRRC8D LRRN1 LRRTM1 LSAMP LSM3 LSS LTA4H LTBP1 LTF LTN1 LUZP1 LY6L LY9 LYG1 LYN LYRM1 LYSMD4 LYST LYZ LYZL1 MACF1 MACROD2 MAD1L1 MAFB MAGI1 MAML1 MAN1C1 MAN2B2 MANF MAP1LC3B2 MAP2 MAP3K13 MAP3K7 MAP3K7CL MAP4K4 MAP4K5 MAPK10 MAPK4 MAPK7 MAPKAP1 MAPRE3 MARCKS MARK2 MARVELD1 MAST4 MAT2B MB MBLAC1 MC4R MCC MCHR1 MCM3 MCTP1 MCUB MCUR1 MDH2 MDM4 MDP1 MECOM MED1 MED15 MED24 MED6 MEI1 MEI4 MEIS2 MELK MEPE MERTK MFF MFN2 MFSD6 MGAM MGAM2 MGARP MGLL MGMT MGRN1 MGST2 MIA2 MICAL2 MIER2 MLEC MLLT10 MLLT3 MLXIP MMADHC MMD2 MMP15 MMS19 MNS1 MOBP MOCS2 MON2 MORN4 MPC1 MPHOSPH6 MPHOSPH8 MPHOSPH9 MPP1 MPP2 MPPED2 MPRIP MRGPRX1 MRM2 MROH2A MRPL28 MRPL48 MRPL50 MRPL55 MRPS11 MRPS18A MRPS27 MRPS30 MRTFB MSH4 MSX2 MTCL2 MTDH MTERF1 MTFR1 MTHFD1L MTHFD2L MTHFS MTMR12 MTMR2 MTNR1A MTREX MTRR MUC22 MVB12B MYC MYH15 MYH9 MYL11 MYL5 MYLK MYO10 MYO16 MYO1B MYO1G MYO5A MYO5B MYO5C MYOD1 MYORG MYRFL MYRIP MYT1L MZT1 NAALADL1 NAB1 NAB2 NACAD NAE1 NANOS1 NANS NAV1 NAV2 NAV3 NBPF1 NCALD NCDN NCK2 NCOA2 NCOA3 NCR2 NDFIP1 NDFIP2 NDRG2 NDRG4 NDST1 NDST3 NECAP1 NEDD4 NEDD4L NEK10 NEK11 NEK6 NELFA NELL1 NEMP2 NEO1 NEURL1 NFATC2 NFATC2IP NFATC4 NFIB NFIX NFXL1 NHLH2 NIBAN1 NIBAN3 NISCH NKAIN2 NLE1 NLRP4 NME7 NMNAT2 NMNAT3 NMU NNT NOAZFP NOG NOL4 NOP58 NOSIP NOTCH3 NPAS3 NPAS4 NPFFR2 NPM1 NPNT NPTX2 NPY4R2 NR2C1 NR3C2 NRBF2 NRDE2 NRF1 NRG1 NRG3 NRP1 NRSN1 NRXN3 NSMCE2 NSMCE3 NSRP1 NSUN4 NT5M NTM NTMT1 NTPCR NUBPL NUP153 NUP214 NUPR2 NXN NYAP2 OAT OBSCN OCA2 OCLN OCSTAMP OGFRL1 OLFM4 OLFML3 OMA1 OOEP OPA1 OPCML OPRM1 OPTC OR13D1 OR1D4 OR1L3 OR1L6 OR1N1 OR2M4 OR51E1 OR52E5 OR52H1 OR52R1 OR5B12 OR5BS1 OR6C75 OR6S1 OR8B2 ORC3 OSBPL10 OSBPL1A OSBPL6 OSTM1 OTOL1 OTP OTUB2 OXCT1 OXR1 P2RX5 P2RY8 P3H1 PABPC3 PAIP2B PALLD PAN2 PAPPA2 PARD3 PARD3B PARP4 PARP8 PATJ PAX1 PAX2 PAXIP1 PBX1 PCBP2 PCCB PCDH10 PCDH15 PCDH18 PCDH7 PCF11 PCLO PCNT PCOLCE2 PCP4 PCSK2 PCSK5 PCSK7 PCTP PDAP1 PDCD6IP PDE11A PDE1A PDE4B PDE4D PDE7B PDGFB PDGFD PDLIM7 PDP1 PDSS2 PDXDC1 PDZD2 PDZD8 PDZRN3 PEAK1 PELI2 PEPD PEX5L PFKP PFN2 PGAP2 PGAP4 PGLYRP2 PGM2 PHACTR1 PHACTR2 PHACTR3 PHACTR4 PHAX PHC1 PHF19 PHF8 PHKB PHLDA1 PHLPP1 PHYHD1 PHYHIPL PI4K2B PIAS1 PID1 PIP5KL1 PIPOX PITPNA PIWIL1 PJVK PKD1L1 PKDCC PKHD1 PKNOX2 PKP2 PKP4 PLA2G12B PLA2G2D PLA2G4E PLAG1 PLCB4 PLCL2 PLD5 PLEK PLEKHA6 PLEKHG1 PLEKHH1 PLEKHM1 PLEKHM3 PLG PLOD3 PLPPR1 PLS1 PLSCR4 PLXDC2 PLXNA2 PLXNA4 PMM2 PNLIPRP3 PNOC PNPLA7 PODXL POLQ POLR1F POLR2D POLR2E POMGNT2 POTEA POU6F2 PPARG PPARGC1A PPFIA2 PPIL2 PPM1D PPM1J PPM1L PPP1CA PPP1CC PPP1R1A PPP1R1C PPP1R3A PPP2R2B PPP2R3A PPP2R5C PPP3R1 PPP4R1 PPP4R2 PPP6R3 PRAM1 PRAMEF18 PRDM2 PRDM9 PRELID2 PREX1 PRKACA PRKACB PRKAR1B PRKAR2B PRKCE PRKCH PRKD1 PRKG2 PRKN PRKRIP1 PROM1 PROX1 PRP4K PRPF8 PRPSAP2 PRR16 PRR20G PRR5L PRRC2A PRSS1 PRSS35 PRSS55 PRUNE2 PSAT1 PSG2 PSG3 PSIP1 PSMA1 PSMB1 PSMB3 PSMD11 PSMD12 PSMD3 PSMG2 PSPH PSTPIP2 PTBP1 PTBP3 PTCHD3 PTDSS2 PTEN PTGER2 PTGFRN PTGS1 PTH PTHLH PTK2 PTK7 PTPDC1 PTPN18 PTPRD PTPRE PTPRJ PTPRK PTPRM PTPRN2 PTPRO PTPRT PTTG1IP PUM3 PXDNL PXYLP1 PYGM QKI QTGAL RAB10 RAB11FIP2 RAB23 RAB27B RAB28 RAB37 RAB38 RAB39B RAB3C RAB3GAP2 RAB4A RAB6A RAB7A RALB RALGAPA2 RALYL RAMP3 RAP1GAP2 RAPGEF1 RAPGEF2 RAPGEF5 RARA RASAL2 RASGEF1B RASGRP2 RB1CC1 RBFOX1 RBM26 RBM47 RBMS1 RBMS3 RBP2 RCBTB1 RCBTB2 RCE1 RDH12 RDH13 REEP2 REG1A REL RELL2 REPS1 RERE RFC2 RFC3 RFX5 RGS13 RGS22 RGS6 RHBDL3 RIC8B RIMBP2 RIMKLA RIMKLB RIMS1 RIN2 RIPK2 RIPPLY3 RNF111 RNF113A RNF130 RNF150 RNF152 RNF167 RNF168 RNF187 RNF217 RNF220 RNF38 RNF43 RNLS ROBO1 ROBO2 ROBO3 ROR2 RORA RORB ROS1 RPA3 RPF2 RPH3A RPL31 RPN1 RPRD2 RPRM RPS10-NUDT3 RPS14 RPS23 RPS29 RPS6KA2 RPS6KC1 RRM1 RRP1 RSRP1 RTN1 RTN4 RUFY4 RUNX3 RUSC2 RYR1 RYR2 RYR3 S100A6 S100B S1PR3 SAAL1 SACK1B SACK1D SALL1 SAMD12 SAMHD1 SAMM50 SAMTOR SAP130 SARDH SASH1 SATB2 SBDS SBK1 SCAF4 SCAPER SCARB1 SCFD2 SCML4 SCNN1B SCRT1 SDE2 SDF2L1 SDHA SDHAF1 SDK1 SEC61B SEL1L3 SEM1 SEMA4B SEMA4D SEMA6D SENP5 SEPTIN10 SEPTIN14 SEPTIN5 SEPTIN7 SEPTIN8 SEPTIN9 SERGEF SERPINB12 SERPINB2 SERPIND1 SERPINE3 SERPINI1 SET SETD9 SETDB1 SF3A3 SF3B1 SFRP2 SFTA2 SFXN5 SGIP1 SGK2 SGK3 SGSM1 SH2D3C SH3PXD2B SHANK2 SHB SHC4 SHCBP1L SHH SHOX2 SHROOM4 SHTN1 SIAH1 SIL1 SIPA1L2 SKAP1 SKAP2 SLC12A3 SLC13A3 SLC14A2 SLC15A1 SLC15A4 SLC1A2 SLC1A3 SLC22A25 SLC23A2 SLC24A2 SLC24A3 SLC25A25 SLC25A30 SLC25A48 SLC25A51 SLC26A2 SLC27A4 SLC29A1 SLC29A2 SLC2A11 SLC2A13 SLC31A1 SLC35F1 SLC35F3 SLC37A3 SLC38A10 SLC39A11 SLC39A8 SLC39A9 SLC3A1 SLC41A2 SLC43A2 SLC44A1 SLC46A2 SLC48A1 SLC4A4 SLC4A8 SLC5A11 SLC5A12 SLC5A2 SLC61A1 SLC6A4 SLC7A6 SLC7A8 SLC9A8 SLC9A9 SLC9D1 SLCO1B3 SLCO2A1 SLCO3A1 SLCO4C1 SLFN11 SLITRK5 SLN SLTM SMAD4 SMAP1 SMAP2 SMARCAD1 SMARCAL1 SMARCC1 SMARCE1 SMC6 SMIM17 SMIM31 SMIM38 SMLR1 SMOX SMPD1 SMPDL3A SMYD3 SNAP91 SNTG2 SNX19 SNX4 SNX8 SOBP SORBS2 SORCS1 SORL1 SORT1 SOS1 SOX14 SOX5 SOX6 SP3 SPADH SPAG16 SPARCL1 SPATA13 SPATA20 SPATA24 SPATA31C2 SPEF1 SPEF2 SPEN SPIC SPINK4 SPMAP2 SPMIP2 SPNS1 SPON1 SPPL2B SPPL2C SPPL3 SPRED2 SPRR5 SPRY2 SPTBN1 SPTBN2 SPTLC1 SPTSSA SPTSSB SRBD1 SRCIN1 SRD5A3 SREBF2 SRGAP1 SRGAP3 SRRT SRSF1 SRSF10 SRSF5 SS18L2 SSBP3 SSH2 SSR1 ST18 ST3GAL1 ST6GALNAC3 ST6GALNAC5 ST7 ST8SIA3 STAMBPL1 STARD4 STAU2 STIL STIM2 STIMATE-MUSTN1 STK17B STK3 STK31 STK32A STK33 STK40 STKLD1 STMN2 STOX2 STPG2 STRIP1 STX4 STXBP4 STXBP6 SUB1 SUCLA2 SUGCT SULF1 SULF2 SUPT20H SURF6 SUSD4 SUSD6 SV2B SV2C SYBU SYCP2L SYNDIG1 SYNPO2 SYP SYPL1 SYSRN SYT1 SYT10 TAB2 TAC1 TAC4 TACC1 TACC2 TACR1 TACR3 TAF1B TAGAP TANK TARS2 TAS2R1 TASP1 TBC1D14 TBC1D21 TBC1D2B TBC1D8 TBC1D9 TBCEL TBL1X TBL1XR1 TBX21 TDRD12 TECPR2 TECTA TEKT3 TENM2 TENM4 TENT4B TEPSIN TESPA1 TET1 TET2 TEX15 TEX51 TEX9 TFAP2E TFRC TGFBI TGFBRAP1 TGM2 TGM5 TGM6 THADA THAP1 THAP4 THBS2 THNSL2 THRB THSD7B THTPA THUMPD3 TIAM1 TIAM2 TIMCC TLE3 TLL1 TM9SF1 TMC1 TMCO5A TMED10 TMEM101 TMEM108 TMEM117 TMEM123 TMEM132E TMEM135 TMEM170B TMEM181 TMEM185B TMEM196 TMEM214 TMEM233 TMEM235 TMEM254 TMEM260 TMEM266 TMEM40 TMEM45B TMEM74 TMIGD3 TMPRSS11B TMPRSS11D TMPRSS15 TMSB10 TMTC1 TMX1 TMX3 TNC TNFAIP3 TNFAIP8 TNFRSF21 TNFSF10 TNFSF18 TNN TNNI3K TNPO1 TNPO2 TNRC6A TNRC6C TNS1 TNS3 TOM1L2 TOP1 TOP1MT TOP6BL TPD52 TPK1 TPO TPRG1 TPST1 TPTE TRABD TRAF6 TRAK1 TRAK2 TRANK1 TRAP1 TRAPPC9 TREM1 TRIM14 TRIM56 TRIM66 TRIP12 TRMT44 TRPC1 TRPC7 TRPM3 TRUB1 TSG101 TSHZ1 TSKU TSLIG2 TSLIG3B TSLP TSPAN19 TSPAN32 TSPAN9 TSPYL2 TSSK3 TSTD1 TTC12 TTC13 TTC17 TTC39B TTC6 TTF2 TTI1 TTLL3 TTLL9 TUBB4A TUBB8B TUBGCP2 TUNAR TUSC3 TWNK TXN U2AF1L4 UACA UBAC1 UBASH3A UBASH3B UBE2D2 UBE2E1 UBE2K UBE2O UBE2U UBE4B UBL3 UBN2 UBR5 UGCG UGT3A2 ULBP1 ULK4 UNC13B UNC13C UNC5D UNCX UPF1 UPK3A UQCC5 UQCRFS1 USP34 USP6 UTP4 UVRAG VASH2 VDAC3 VEGFC VGLL4 VIL1 VIM VIPR2 VIRMA VN1R4 VNN1 VPREB1 VPS13B VPS4B VWA3B VWA5A VWC2 VWCE VWDE WASF1 WASHC3 WBP1 WBP1L WDR18 WDR19 WDR27 WDR48 WDR7 WDR70 WDR81 WDR88 WFIKKN2 WNK1 WNK3 WNT5B WRAP53 WSB1 WSCD2 WWOX XDH XIRP2 XKR6 XKR8 XPNPEP1 XRCC5 XXYLT1 XYLT1 YTHDC2 YWHAB YWHAE YWHAZ ZBTB18 ZBTB20 ZBTB25 ZBTB34 ZBTB43 ZBTB8B ZBTB9 ZC3H12D ZC3H14 ZCCHC14 ZCRB1 ZDBF2 ZDHHC1 ZDHHC13 ZDHHC23 ZDHHC24 ZDHHC5 ZEB2 ZFAT ZFHX3 ZFP42 ZMAT1 ZMAT4 ZMYND11 ZNF14 ZNF154 ZNF16 ZNF165 ZNF184 ZNF227 ZNF253 ZNF304 ZNF311 ZNF32 ZNF331 ZNF362 ZNF385B ZNF385D ZNF407 ZNF416 ZNF423 ZNF469 ZNF511-PRAP1 ZNF532 ZNF536 ZNF543 ZNF552 ZNF575 ZNF579 ZNF600 ZNF622 ZNF630 ZNF664 ZNF692 ZNF703 ZNF716 ZNF727 ZNF766 ZNF773 ZNF786 ZNF813 ZNF83 ZNF892 ZNF92 ZP2 ZRANB1 ZSWIM6 ZWINT ZXDC ZZEF1
Column: 41467_2026_77114_MOESM4_ESM.xlsx-SI_Data_1_9-ENSEMBL

Genes (2206): AADACL4 AAR2 ABCA12 ABCA13 ABCA6 ABCB1 ABCC2 ABCC4 ABCG1 ABHD12 ABHD2 ABI3BP ABLIM1 ABO ABRA ABRACL ABTB3 ACAA2 ACACB ACAD10 ACAP2 ACBD5 ACOT11 ACOT7 ACOXL ACP3 ACP6 ACSM1 ACSM3 ACSM6 ACTB ACTN1 ACTR3B ACTRT2 ADAD1 ADAM15 ADAM17 ADAM22 ADAM23 ADAM32 ADAMTS12 ADAMTS17 ADAMTS20 ADAMTS9 ADAMTSL1 ADAMTSL3 ADARB1 ADARB2 ADCY3 ADCYAP1 ADCYAP1R1 ADGRB3 ADGRD1 ADGRG5 ADGRG6 ADGRL1 ADGRL2 ADIG ADIPOR2 ADORA2A ADPRH ADRA2C ADRB1 ADTRP AEBP2 AFAP1L2 AFF3 AFG1L AGAP1 AGBL1 AGBL4 AGFG2 AGL AGPAT1 AGTPBP1 AHRR AIG1 AIRIM AK3 AK5 AKAP1 AKAP8L AKIRIN2 AKT1S1 ALAD ALDOC ALG10 ALG8 ALK ALKBH5 ALMS1 ALOXE3 ALPK1 ALX4 AMBRA1 AMD1 AMPD3 AMPH AMT ANAPC4 ANGPT1 ANK2 ANK3 ANKDD1A ANKFN1 ANKMY2 ANKRD12 ANKRD18B ANKRD24 ANKRD27 ANKRD29 ANKRD30A ANKRD31 ANKRD34B ANKRD50 ANKRD60 ANKS1A ANKS1B ANO2 ANO4 ANO6 ANXA2 AOAH AP2S1 AP3B1 AP3D1 APAF1 APBA1 APBA2 APBB1IP APBB3 APIP APOBEC1 APOLD1 APRT AQP1 ARAF ARAP1 ARAP3 ARB2A AREG ARG1 ARHGAP10 ARHGAP12 ARHGAP22 ARHGAP24 ARHGAP31 ARHGAP8 ARHGEF10L ARHGEF28 ARHGEF3 ARHGEF7 ARID1A ARID1B ARID2 ARID5A ARL14 ARL15 ARL16 ARL3 ARL4C ARL5A ARL6IP6 ARMC3 ARMC7 ARPIN ARRB1 ARRDC2 ART3 ASAP1 ASB10 ASB13 ASB8 ASCL3 ASIC2 ASIP ASPRV1 ASTN2 ASXL1 ATAD2B ATAD3C ATF1 ATF6B ATF7IP2 ATG14 ATG2A ATL1 ATM ATOX1 ATP11A ATP13A3 ATP13A4 ATP2B1 ATP5PO ATP6AP2 ATP6V1G1 ATP8A1 ATP8A2 ATP9B ATPAF1 ATPSCKMT ATXN7L1 ATXN7L3 ATXN7L3B AUTS2 AVPR1A AZIN2 B3GALT1 B3GNT7 B4GALNT3 B4GALT4 B4GALT5 BABAM2 BACE1 BAG1 BAG3 BANK1 BAZ2B BBS9 BCAM BCAR1 BCAS1 BCAT1 BCAT2 BCL2 BCL2L2-PABPN1 BEAN1 BEST3 BEX4 BHLHE23 BICD1 BICDL1 BKGD BLNK BMAL1 BMI1 BMPR1A BMPR1B BMPR2 BNC1 BOD1 BORA BORCS7 BORCS8-MEF2B BPHL BRAP BRD1 BRD10 BRD2 BRIX1 BROX BRSK1 BSCL2 BTF3L4 BTN2A2 BTNL8 BUB3 C10orf67 C10orf71 C10orf90 C12orf43 C14orf132 C16orf78 C1GALT1C1 C1QTNF2 C1orf185 C1orf94 C2orf92 C3 C3orf18 C3orf52 C6orf15 C8A CA1 CAB39L CACNA1B CACNA1C CACNA1E CACNA2D1 CACNG1 CACNG5 CACUL1 CALN1 CAMK2D CAMKK2 CAMTA1 CAP1 CAP2 CAPN1 CAPN11 CAPN12 CAPN2 CAPN3 CARS1 CASD1 CASP7 CAT CATSPERB CAVIN4 CBFB CBL CBLN4 CBR4 CBX4 CC2D1A CC2D2A CC2D2B CCDC125 CCDC141 CCDC148 CCDC15 CCDC171 CCDC177 CCDC178 CCDC198 CCDC33 CCDC38 CCDC6 CCDC7 CCDC71L CCDC90B CCDC91 CCL26 CCN5 CCNA1 CCND1 CCNY CCR3 CCR6 CCR7 CCT8L2 CD163L1 CD177 CD180 CD200R1L CD244 CD247 CD27 CD320 CD34 CD38 CD69 CDC14C CDC16 CDC25A CDC40 CDC42 CDC42EP3 CDH18 CDH19 CDH2 CDH22 CDH23 CDH26 CDH5 CDH7 CDH8 CDHR2 CDK14 CDK18 CDKL4 CDYL2 CEACAM1 CEBPA CEBPZ CECR2 CELF3 CEMIP2 CENPS-CORT CEP104 CEP192 CEP350 CEP55 CEPT1 CERS4 CES5A CFAP107 CFAP126 CFAP263 CFAP276 CFAP298-TCP10L CFAP410 CFAP61 CFAP90 CFAP91 CFAP92 CFAP95 CFAP99 CHAF1A CHCHD3 CHD6 CHD7 CHEK1 CHGB CHN1 CHRM3 CHST12 CHST8 CIMAP2 CIROZ CIT CITED2 CITED4 CKAP5 CKLF-CMTM1 CKS1B CLC CLCA4 CLCNKA CLEC10A CLEC5A CLIC5 CLINT1 CLIP4 CLPB CLRN1 CLRN2 CLSTN2 CLU CLVS2 CLXN CMPK1 CMTM4 CMYA5 CNBD1 CNBD2 CNKSR1 CNMD CNPY2 CNR1 CNTLN CNTN3 CNTN4 CNTN5 CNTNAP2 CNTNAP4 CNTNAP5 COBL COL13A1 COL19A1 COL22A1 COL25A1 COL26A1 COL28A1 COL4A1 COL6A1 COL8A2 COLEC11 COLEC12 COLQ COQ7 CORO1C CORO2B COX16 CPAP CPEB3 CPED1 CPLX2 CPLX4 CPNE4 CPQ CR1 CRACD CRACDL CREB1 CREB5 CREBBP CRNN CRTAC1 CRTC1 CRYL1 CS CSGALNACT2 CSMD1 CSMD3 CSNK1G1 CSNK2A2 CSNK2A2IP CSRNP3 CST2 CST3 CSTF2T CSTPP1 CTDSPL CTNNA1 CTNNA2 CTNND1 CTSO CTXN3 CUEDC1 CUL2 CUL3 CUX1 CUX2 CWF19L2 CYB5A CYB5R4 CYP26B1 CYP2C9 CYP3A5 CYP46A1 CYRIB CYSLTR2 CYTH1 DAAM1 DACH2 DAW1 DBNDD1 DCAF16 DCAF4L2 DCAF5 DCC DCDC1 DCDC2 DCHS2 DCLK1 DCLK2 DCP1B DCP2 DCPS DDIT4 DDO DDX18 DDX54 DEAF1 DEFB131A DENND10 DENND1A DENND1B DENND2C DENND6A DEPDC7 DERL1 DERL3 DERPC DESI2 DFFA DHPS DHRS12 DHX36 DHX38 DIAPH3 DIPK1A DIPK1B DISC1 DISP1 DIXDC1 DKK3 DLG2 DLGAP2 DMRT3 DNAAF8 DNAH5 DNAH6 DNAH7 DNAH9 DNAJA1 DNAJB12 DNAJB4 DNAJC21 DNAJC27 DNER DNMBP DOCK1 DOCK10 DOCK2 DOCK4 DOHH DOK5 DOK6 DOP1B DPF3 DPM1 DPP3 DPY19L3 DPYSL2 DPYSL3 DRC3 DSCAM DST DTD1 DTD2 DTNB DUSP5 DYNC2I1 DYSF E2F1 E2F5 E4F1 EBF1 EBF2 EBF3 ECE1 EDEM2 EDF1 EED EEF2K EEIG2 EFHB EFNA3 EFNA5 EFR3A EGF EGFLAM EGFR EGLN1 EGR3 EIF1 EIF3D EIF4E3 EIF4G2 EIPR1 ELK1 ELMO1 ELOVL6 EMB EML4 EMP2 EN1 ENPEP ENPP6 ENPP7 ENTREP1 ENTREP3 EP400 EPAS1 EPB41L3 EPCIP EPGN EPHA3 EPHA6 EPHB2 EPN1 EPOP EPS8L1 ERAP1 ERBIN ERG28 ERI1 ERICH1 ERRFI1 ERVFRD-1 ESD ESR1 ESYT1 ESYT2 ESYT3 ETF1 ETV5 ETV6 EVI5 EVL EVPLL EVX2 EXOC4 EXOSC10 EXOSC6 EXOSC9 EXPH5 EXTL1 EYA1 F13A1 F3 FAAH2 FADS2 FAHD2B FAM107B FAM124B FAM135A FAM135B FAM13A FAM149A FAM168A FAM171A1 FAM216B FAM227B FAM228B FAM240A FANCA FANCD2 FANCD2OS FARS2 FASN FBXL14 FBXL4 FBXO11 FBXO15 FBXO24 FBXO38 FBXO46 FBXW10B FBXW8 FCHO2 FCHSD2 FGF12 FGF13 FGF14 FGGY FIGLA FIGN FIZ1 FKBP5 FLRT3 FMN1 FMN2 FNDC3A FNDC3B FNDC5 FNIP2 FOS FOXI3 FOXK2 FOXN3 FOXO3 FOXP1 FOXP2 FOXR1 FRMD4A FRMD6 FRMPD2 FRYL FSD1L FSIP1 FSTL3 FSTL5 FUT8 FXR1 FXYD4 GAB2 GABARAP GABARAPL2 GABBR2 GABRA2 GABRG3 GADD45G GAK GALNT10 GALNT12 GALNT13 GALNT17 GALNT2 GALNT9 GALNTL6 GAP43 GARIN3 GAS7 GATAD2A GATAD2B GBE1 GBGT1 GBX2 GC GCM1 GCNT4 GCSAML GDA GFOD2 GFRA1 GFRA2 GGA1 GHRHR GIMAP4 GIMAP7 GINM1 GINS4 GJC1 GJD2 GLDC GLG1 GLI3 GLT6D1 GMDS GMFG GNA13 GNA14 GNAT3 GNG7 GNL2 GNPDA1 GNPDA2 GOLGA2 GOLIM4 GPATCH2L GPATCH8 GPBP1 GPC5 GPCPD1 GPHN GPLD1 GPM6A GPN2 GPR108 GPR141 GPR157 GPR179 GPR18 GPR19 GPR26 GPR39 GPR61 GPR85 GPRC5C GPRIN2 GPRIN3 GPS2 GPSM2 GRAMD1A GRAMD1C GRB10 GRID2 GRIK2 GRIK3 GRIN2A GRIN2B GRIP1 GRK5 GRM7 GRM8 GRPEL1 GSC GSDMC GSE1 GSG1L GSN GSTA1 GSTA5 GSTK1 GTPBP1 GTPBP4 GUCY1A1 GUCY1A2 GULP1 GYPA GZF1 H1-0 H2AC14 H2AC4 H2AZ2 H2BC6 H3-4 HAGH HAPSTR1 HAS3 HAUS6 HAUS8 HCN1 HCRTR2 HDAC1 HDAC9 HDHD3 HERC3 HEXIM1 HFE HFM1 HIBCH HIF1A HIF3A HIP1R HIVEP1 HIVEP3 HLA-DQA2 HLA-DQB2 HLA-DRB1 HLX HMBOX1 HMGB1 HMGB2 HMGCLL1 HMGXB3 HMMR HMOX2 HNRNPC HNRNPDL HNRNPL HOMER2 HOXC5 HRNR HS3ST1 HS3ST3B1 HS3ST4 HSD11B1 HSD17B12 HSD3B1 HTATIP2 HTN1 HTR1B HTR1E HTR2A HTR5A HTT HYDIN HYKK ICMT IDE IDH3B IDO2 IFI27 IFNA2 IFNGR1 IFNL1 IFT122 IFT27 IFT54 IGDCC4 IGF1 IGFL2 IGSF8 IL12RB1 IL17D IL18R1 IL1R2 IL2 IL36R IMMP1L IMPA2 IMPDH1 INIP INKA1 INPP4A INPP4B INPP5A INTS7 IP6K2 IPCEF1 IPMK IQGAP1 IQSEC3 IRAG1 IRGQ IRS1 ISOC1 ITFG1 ITGA1 ITGA11 ITGAE ITPK1 ITPR1 JAG1 JAK1 JAK2 JAZF1 JMJD1C JOSD1 JPH2 KALRN KANK1 KASH5 KAT2B KAT6A KATNIP KBTBD3 KBTBD8 KCNAB2 KCNB2 KCNC2 KCND3 KCNH5 KCNIP1 KCNJ12 KCNJ18 KCNJ2 KCNJ6 KCNK1 KCNK10 KCNK13 KCNMA1 KCNMB2 KCNN3 KCNQ1 KCNQ3 KCNS3 KCTD15 KCTD16 KCTD8 KDM4A KHDRBS2 KHDRBS3 KIAA0319 KIAA0930 KIAA1217 KIAA1671 KICS2 KIF13A KIF16B KIF1B KIF20A KIF2C KIF5B KIF5C KIF6 KIRREL1 KIRREL3 KIZ KL KLB KLF2 KLF4 KLHDC2 KLHDC7A KLHDC8B KLHL24 KLHL29 KLHL3 KLHL31 KLRG1 KMT2C KNTC1 KRT18 KRT33B KRT38 KRT85 KRT86 KYNU LACTB LAMA2 LAMB1 LARGE1 LATS2 LBX1 LCK LCP2 LDB1 LDB2 LDLR LDLRAD4 LEKR1 LEPR LEPROT LGI1 LGR4 LHFPL3 LHFPL6 LHX2 LHX8 LIAS LIMK2 LIMS1 LIMS2 LINGO1 LINGO2 LIX1 LLPH LMBR1 LMBRD1 LMBRD2 LMNTD1 LMO2 LMTK1 LMX1B LNPEP LOC101930434 LOC112268044 LPP LRATD1 LRCH3 LRFN2 LRP2 LRP4 LRP5 LRRC37A LRRC47 LRRC49 LRRC4C LRRC53 LRRC59 LRRC8B LRRC8D LRRN1 LRRTM1 LSAMP LSM3 LSS LTA4H LTBP1 LTF LTN1 LUZP1 LY6L LY9 LYG1 LYN LYRM1 LYSMD4 LYST LYZ LYZL1 MACF1 MACROD2 MAD1L1 MAFB MAGI1 MAML1 MAN1C1 MAN2B2 MANF MAP1LC3B2 MAP2 MAP3K13 MAP3K7 MAP3K7CL MAP4K4 MAP4K5 MAPK10 MAPK4 MAPK7 MAPKAP1 MAPRE3 MARCKS MARK2 MARVELD1 MAST4 MAT2B MB MBLAC1 MC4R MCC MCHR1 MCM3 MCTP1 MCUB MCUR1 MDH2 MDM4 MDP1 MECOM MED1 MED15 MED24 MED6 MEI1 MEI4 MEIS2 MELK MEPE MERTK MFF MFN2 MFSD6 MGAM MGAM2 MGARP MGLL MGMT MGRN1 MGST2 MIA2 MICAL2 MIER2 MLEC MLLT10 MLLT3 MLXIP MMADHC MMD2 MMP15 MMS19 MNS1 MOBP MOCS2 MON2 MORN4 MPC1 MPHOSPH6 MPHOSPH8 MPHOSPH9 MPP1 MPP2 MPPED2 MPRIP MRGPRX1 MRM2 MROH2A MRPL28 MRPL48 MRPL50 MRPL55 MRPS11 MRPS18A MRPS27 MRPS30 MRTFB MSH4 MSX2 MTCL2 MTDH MTERF1 MTFR1 MTHFD1L MTHFD2L MTHFS MTMR12 MTMR2 MTNR1A MTREX MTRR MUC22 MVB12B MYC MYH15 MYH9 MYL11 MYL5 MYLK MYO10 MYO16 MYO1B MYO1G MYO5A MYO5B MYO5C MYOD1 MYORG MYRFL MYRIP MYT1L MZT1 NAALADL1 NAB1 NAB2 NACAD NAE1 NANOS1 NANS NAV1 NAV2 NAV3 NBPF1 NCALD NCDN NCK2 NCOA2 NCOA3 NCR2 NDFIP1 NDFIP2 NDRG2 NDRG4 NDST1 NDST3 NECAP1 NEDD4 NEDD4L NEK10 NEK11 NEK6 NELFA NELL1 NEMP2 NEO1 NEURL1 NFATC2 NFATC2IP NFATC4 NFIB NFIX NFXL1 NHLH2 NIBAN1 NIBAN3 NISCH NKAIN2 NLE1 NLRP4 NME7 NMNAT2 NMNAT3 NMU NNT NOAZFP NOG NOL4 NOP58 NOSIP NOTCH3 NPAS3 NPAS4 NPFFR2 NPM1 NPNT NPTX2 NPY4R2 NR2C1 NR3C2 NRBF2 NRDE2 NRF1 NRG1 NRG3 NRP1 NRSN1 NRXN3 NSMCE2 NSMCE3 NSRP1 NSUN4 NT5M NTM NTMT1 NTPCR NUBPL NUP153 NUP214 NUPR2 NXN NYAP2 OAT OBSCN OCA2 OCLN OCSTAMP OGFRL1 OLFM4 OLFML3 OMA1 OOEP OPA1 OPCML OPRM1 OPTC OR13D1 OR1D4 OR1L3 OR1L6 OR1N1 OR2M4 OR51E1 OR52E5 OR52H1 OR52R1 OR5B12 OR5BS1 OR6C75 OR6S1 OR8B2 ORC3 OSBPL10 OSBPL1A OSBPL6 OSTM1 OTOL1 OTP OTUB2 OXCT1 OXR1 P2RX5 P2RY8 P3H1 PABPC3 PAIP2B PALLD PAN2 PAPPA2 PARD3 PARD3B PARP4 PARP8 PATJ PAX1 PAX2 PAXIP1 PBX1 PCBP2 PCCB PCDH10 PCDH15 PCDH18 PCDH7 PCF11 PCLO PCNT PCOLCE2 PCP4 PCSK2 PCSK5 PCSK7 PCTP PDAP1 PDCD6IP PDE11A PDE1A PDE4B PDE4D PDE7B PDGFB PDGFD PDLIM7 PDP1 PDSS2 PDXDC1 PDZD2 PDZD8 PDZRN3 PEAK1 PELI2 PEPD PEX5L PFKP PFN2 PGAP2 PGAP4 PGLYRP2 PGM2 PHACTR1 PHACTR2 PHACTR3 PHACTR4 PHAX PHC1 PHF19 PHF8 PHKB PHLDA1 PHLPP1 PHYHD1 PHYHIPL PI4K2B PIAS1 PID1 PIP5KL1 PIPOX PITPNA PIWIL1 PJVK PKD1L1 PKDCC PKHD1 PKNOX2 PKP2 PKP4 PLA2G12B PLA2G2D PLA2G4E PLAG1 PLCB4 PLCL2 PLD5 PLEK PLEKHA6 PLEKHG1 PLEKHH1 PLEKHM1 PLEKHM3 PLG PLOD3 PLPPR1 PLS1 PLSCR4 PLXDC2 PLXNA2 PLXNA4 PMM2 PNLIPRP3 PNOC PNPLA7 PODXL POLQ POLR1F POLR2D POLR2E POMGNT2 POTEA POU6F2 PPARG PPARGC1A PPFIA2 PPIL2 PPM1D PPM1J PPM1L PPP1CA PPP1CC PPP1R1A PPP1R1C PPP1R3A PPP2R2B PPP2R3A PPP2R5C PPP3R1 PPP4R1 PPP4R2 PPP6R3 PRAM1 PRAMEF18 PRDM2 PRDM9 PRELID2 PREX1 PRKACA PRKACB PRKAR1B PRKAR2B PRKCE PRKCH PRKD1 PRKG2 PRKN PRKRIP1 PROM1 PROX1 PRP4K PRPF8 PRPSAP2 PRR16 PRR20G PRR5L PRRC2A PRSS1 PRSS35 PRSS55 PRUNE2 PSAT1 PSG2 PSG3 PSIP1 PSMA1 PSMB1 PSMB3 PSMD11 PSMD12 PSMD3 PSMG2 PSPH PSTPIP2 PTBP1 PTBP3 PTCHD3 PTDSS2 PTEN PTGER2 PTGFRN PTGS1 PTH PTHLH PTK2 PTK7 PTPDC1 PTPN18 PTPRD PTPRE PTPRJ PTPRK PTPRM PTPRN2 PTPRO PTPRT PTTG1IP PUM3 PXDNL PXYLP1 PYGM QKI QTGAL RAB10 RAB11FIP2 RAB23 RAB27B RAB28 RAB37 RAB38 RAB39B RAB3C RAB3GAP2 RAB4A RAB6A RAB7A RALB RALGAPA2 RALYL RAMP3 RAP1GAP2 RAPGEF1 RAPGEF2 RAPGEF5 RARA RASAL2 RASGEF1B RASGRP2 RB1CC1 RBFOX1 RBM26 RBM47 RBMS1 RBMS3 RBP2 RCBTB1 RCBTB2 RCE1 RDH12 RDH13 REEP2 REG1A REL RELL2 REPS1 RERE RFC2 RFC3 RFX5 RGS13 RGS22 RGS6 RHBDL3 RIC8B RIMBP2 RIMKLA RIMKLB RIMS1 RIN2 RIPK2 RIPPLY3 RNF111 RNF113A RNF130 RNF150 RNF152 RNF167 RNF168 RNF187 RNF217 RNF220 RNF38 RNF43 RNLS ROBO1 ROBO2 ROBO3 ROR2 RORA RORB ROS1 RPA3 RPF2 RPH3A RPL31 RPN1 RPRD2 RPRM RPS10-NUDT3 RPS14 RPS23 RPS29 RPS6KA2 RPS6KC1 RRM1 RRP1 RSRP1 RTN1 RTN4 RUFY4 RUNX3 RUSC2 RYR1 RYR2 RYR3 S100A6 S100B S1PR3 SAAL1 SACK1B SACK1D SALL1 SAMD12 SAMHD1 SAMM50 SAMTOR SAP130 SARDH SASH1 SATB2 SBDS SBK1 SCAF4 SCAPER SCARB1 SCFD2 SCML4 SCNN1B SCRT1 SDE2 SDF2L1 SDHA SDHAF1 SDK1 SEC61B SEL1L3 SEM1 SEMA4B SEMA4D SEMA6D SENP5 SEPTIN10 SEPTIN14 SEPTIN5 SEPTIN7 SEPTIN8 SEPTIN9 SERGEF SERPINB12 SERPINB2 SERPIND1 SERPINE3 SERPINI1 SET SETD9 SETDB1 SF3A3 SF3B1 SFRP2 SFTA2 SFXN5 SGIP1 SGK2 SGK3 SGSM1 SH2D3C SH3PXD2B SHANK2 SHB SHC4 SHCBP1L SHH SHOX2 SHROOM4 SHTN1 SIAH1 SIL1 SIPA1L2 SKAP1 SKAP2 SLC12A3 SLC13A3 SLC14A2 SLC15A1 SLC15A4 SLC1A2 SLC1A3 SLC22A25 SLC23A2 SLC24A2 SLC24A3 SLC25A25 SLC25A30 SLC25A48 SLC25A51 SLC26A2 SLC27A4 SLC29A1 SLC29A2 SLC2A11 SLC2A13 SLC31A1 SLC35F1 SLC35F3 SLC37A3 SLC38A10 SLC39A11 SLC39A8 SLC39A9 SLC3A1 SLC41A2 SLC43A2 SLC44A1 SLC46A2 SLC48A1 SLC4A4 SLC4A8 SLC5A11 SLC5A12 SLC5A2 SLC61A1 SLC6A4 SLC7A6 SLC7A8 SLC9A8 SLC9A9 SLC9D1 SLCO1B3 SLCO2A1 SLCO3A1 SLCO4C1 SLFN11 SLITRK5 SLN SLTM SMAD4 SMAP1 SMAP2 SMARCAD1 SMARCAL1 SMARCC1 SMARCE1 SMC6 SMIM17 SMIM31 SMIM38 SMLR1 SMOX SMPD1 SMPDL3A SMYD3 SNAP91 SNTG2 SNX19 SNX4 SNX8 SOBP SORBS2 SORCS1 SORL1 SORT1 SOS1 SOX14 SOX5 SOX6 SP3 SPAG16 SPARCL1 SPATA13 SPATA20 SPATA24 SPATA31C2 SPEF1 SPEF2 SPEN SPIC SPINK4 SPMAP2 SPMIP2 SPNS1 SPON1 SPPL2B SPPL2C SPPL3 SPRED2 SPRR5 SPRY2 SPTBN1 SPTBN2 SPTLC1 SPTSSA SPTSSB SRBD1 SRCIN1 SRD5A3 SREBF2 SRGAP1 SRGAP3 SRRT SRSF1 SRSF10 SRSF5 SS18L2 SSBP3 SSH2 SSR1 ST18 ST3GAL1 ST6GALNAC3 ST6GALNAC5 ST8SIA3 STAMBPL1 STARD4 STAU2 STIL STIM2 STIMATE-MUSTN1 STK17B STK3 STK31 STK32A STK33 STK40 STKLD1 STMN2 STOX2 STPG2 STRIP1 STX4 STXBP4 STXBP6 SUB1 SUCLA2 SUGCT SULF1 SULF2 SUPT20H SURF6 SUSD4 SUSD6 SV2B SV2C SYBU SYCP2L SYNDIG1 SYNPO2 SYP SYPL1 SYSRN SYT1 SYT10 TAB2 TAC1 TAC4 TACC1 TACC2 TACR1 TACR3 TAF1B TAGAP TANK TARS2 TAS2R1 TASP1 TBC1D14 TBC1D21 TBC1D2B TBC1D8 TBC1D9 TBCEL TBL1X TBL1XR1 TBX21 TDRD12 TECPR2 TECTA TEKT3 TENM2 TENM4 TENT4B TEPSIN TESPA1 TET1 TET2 TEX15 TEX51 TEX9 TFAP2E TFRC TGFBI TGFBRAP1 TGM2 TGM5 TGM6 THADA THAP1 THAP4 THBS2 THNSL2 THRB THSD7B THTPA THUMPD3 TIAM1 TIAM2 TIMCC TLE3 TLL1 TM9SF1 TMC1 TMCO5A TMED10 TMEM101 TMEM108 TMEM117 TMEM123 TMEM132E TMEM135 TMEM170B TMEM181 TMEM185B TMEM196 TMEM214 TMEM233 TMEM235 TMEM254 TMEM260 TMEM266 TMEM40 TMEM45B TMEM74 TMIGD3 TMPRSS11B TMPRSS11D TMPRSS15 TMSB10 TMTC1 TMX1 TMX3 TNC TNFAIP3 TNFAIP8 TNFRSF21 TNFSF10 TNFSF18 TNN TNNI3K TNPO1 TNPO2 TNRC6A TNRC6C TNS1 TNS3 TOM1L2 TOP1 TOP1MT TOP6BL TPD52 TPK1 TPO TPRG1 TPST1 TPTE TRABD TRAF6 TRAK1 TRAK2 TRANK1 TRAP1 TRAPPC9 TREM1 TRIM14 TRIM56 TRIM66 TRIP12 TRMT44 TRPC1 TRPC7 TRPM3 TRUB1 TSG101 TSHZ1 TSKU TSLIG2 TSLIG3B TSLP TSPAN19 TSPAN32 TSPAN9 TSPYL2 TSSK3 TSTD1 TTC12 TTC13 TTC17 TTC39B TTC6 TTF2 TTI1 TTLL3 TTLL9 TUBB4A TUBB8B TUBGCP2 TUNAR TUSC3 TWNK TXN U2AF1L4 UACA UBAC1 UBASH3A UBASH3B UBE2D2 UBE2E1 UBE2K UBE2O UBE2U UBE4B UBL3 UBN2 UBR5 UGCG UGT3A2 ULBP1 ULK4 UNC13B UNC13C UNC5D UNCX UPF1 UPK3A UQCC5 UQCRFS1 USP34 USP6 UTP4 UVRAG VASH2 VDAC3 VEGFC VGLL4 VIL1 VIM VIPR2 VIRMA VN1R4 VNN1 VPREB1 VPS13B VPS4B VWA3B VWA5A VWC2 VWCE VWDE WASF1 WASHC3 WBP1 WBP1L WDR18 WDR19 WDR27 WDR48 WDR7 WDR70 WDR81 WDR88 WFIKKN2 WNK1 WNK3 WNT5B WRAP53 WSB1 WSCD2 WWOX XDH XIRP2 XKR6 XKR8 XPNPEP1 XRCC5 XXYLT1 XYLT1 YTHDC2 YWHAB YWHAE YWHAZ ZBTB18 ZBTB20 ZBTB25 ZBTB34 ZBTB43 ZBTB8B ZBTB9 ZC3H12D ZC3H14 ZCCHC14 ZCRB1 ZDBF2 ZDHHC1 ZDHHC13 ZDHHC23 ZDHHC24 ZDHHC5 ZEB2 ZFAT ZFHX3 ZFP42 ZMAT1 ZMAT4 ZMYND11 ZNF14 ZNF154 ZNF16 ZNF165 ZNF184 ZNF227 ZNF253 ZNF304 ZNF311 ZNF32 ZNF331 ZNF362 ZNF385B ZNF385D ZNF407 ZNF416 ZNF423 ZNF469 ZNF511-PRAP1 ZNF532 ZNF536 ZNF543 ZNF552 ZNF575 ZNF579 ZNF600 ZNF622 ZNF630 ZNF664 ZNF692 ZNF703 ZNF716 ZNF727 ZNF766 ZNF773 ZNF786 ZNF813 ZNF83 ZNF92 ZP2 ZRANB1 ZSWIM6 ZWINT ZXDC ZZEF1
Column: 41467_2026_77114_MOESM4_ESM.xlsx-SI_Data_1_9-SYMBOL

Paper: PMC13616973 (part 1 of 5)
